Gene lists read by software from the paper's tables and supplementary files (Rummagene). Names were converted to human gene symbols, whatever the organism studied; row order is not kept.

Genes (142): ACTB, ACTG1, AIFM1, AKT1, AKT2, AKT3, APAF1, ATF4, ATM, BAD, BAK1, BAX, BBC3, BCL2, BCL2A1, BCL2L1, BCL2L11, BID, BIRC2, BIRC3, BIRC5, BNIP3, BNIP3L, CAPN1, CAPN2, CASP10, CASP12, CASP2, CASP3, CASP6, CASP7, CASP8, CASP9, CFLAR, CHUK, CSF2RB, CTSB, CTSC, CTSD, CTSF, CTSH, CTSK, CTSL, CTSO, CTSS, CTSV, CTSW, CTSZ, CYCS, DAB2IP, DAXX, DDIT3, DFFA, DFFB, DIABLO, EIF2AK3, EIF2S1, ENDOG, ERN1, FADD, FAS, FASLG, FOS, GADD45A, GADD45B, GADD45G, GZMB, HRAS, HRK, HTRA2, IKBKB, IKBKG, IL3, IL3RA, ITPR1, ITPR2, ITPR3, JUN, KRAS, LMNA, LMNB1, LMNB2, MAP2K1, MAP2K2, MAP3K14, MAP3K5, MAPK1, MAPK10, MAPK3, MAPK8, MAPK9, MCL1, NFKB1, NFKBIA, NGF, NRAS, NTRK1, PARP1, PARP2, PARP3, PARP4, PDPK1, PIDD1, PIK3CA, PIK3CB, PIK3CD, PIK3CG, PIK3R1, PIK3R2, PIK3R3, PIK3R5, PMAIP1, PRF1, PTPN13, RAF1, RELA, RIPK1, SEPTIN4, SPTA1, SPTAN1, TNF, TNFRSF10A, TNFRSF10B, TNFRSF10C, TNFRSF10D, TNFRSF1A, TNFSF10, TP53, TP53AIP1, TRADD, TRAF1, TRAF2, TUBA1A, TUBA1B, TUBA1C, TUBA3C, TUBA3D, TUBA3E, TUBA4A, TUBA8, TUBAL3, XIAP
Column: 41598_2018_24379_MOESM5_ESM.xlsx-type1-Unnamed_2
Caption: 1 PCD, autophagy (type 2 PCD), and programmed necrosis (type 3 PCD) (Supplementary Data **S4**)  Supplementary Data S4

Genes (131): AKT1, AKT1S1, AKT2, AKT3, AMBRA1, ATG10, ATG101, ATG12, ATG13, ATG14, ATG16L1, ATG16L2, ATG2A, ATG2B, ATG3, ATG4A, ATG4B, ATG4C, ATG4D, ATG5, ATG7, ATG9A, ATG9B, BAD, BCL2, BCL2L1, BECN1, BECN2, BNIP3, CAMKK2, CFLAR, CTSB, CTSD, CTSL, DAPK1, DAPK2, DAPK3, DDIT4, DEPTOR, EIF2AK3, EIF2AK4, EIF2S1, ERN1, GABARAP, GABARAPL1, GABARAPL2, HIF1A, HMGB1, HRAS, IGBP1, IGF1R, INS, IRS1, IRS2, IRS4, ITPR1, KRAS, LAMP1, LAMP2, MAP2K1, MAP2K2, MAP3K7, MAPK1, MAPK10, MAPK3, MAPK8, MAPK9, MLST8, MRAS, MTMR14, MTMR3, MTMR4, MTOR, NRAS, NRBF2, PDPK1, PIK3C3, PIK3CA, PIK3CB, PIK3CD, PIK3CG, PIK3R1, PIK3R2, PIK3R3, PIK3R4, PIK3R5, PPP2CA, PPP2CB, PRAP1, PRKAA1, PRKAA2, PRKACA, PRKACB, PRKACG, PRKCD, PRKCQ, PTEN, RAB33B, RAB7A, RAB7B, RAF1, RB1CC1, RHEB, RPS6KB1, RPS6KB2, RPTOR, RRAGA, RRAGB, RRAGC, RRAGD, RRAS, RRAS2, RUBCN, SH3GLB1, SNAP29, STK11, STX17, SUPT20H, TP53INP2, TRAF6, TSC1, TSC2, ULK1, ULK2, ULK3, UVRAG, VAMP8, VMP1, WIPI1, WIPI2, ZFYVE1
Column: 41598_2018_24379_MOESM5_ESM.xlsx-type2-Unnamed_2
Caption: 1 PCD, autophagy (type 2 PCD), and programmed necrosis (type 3 PCD) (Supplementary Data **S4**)  Supplementary Data S4

Genes (98): AIM2, ANTXR1, ANTXR2, BAG4, BAK1, BAX, BCL2, BCL2L1, BIRC2, BIRC3, BNIP3, BNIP3L, BRCC3, CARD16, CARD18, CARD8, CASP1, CASP12, CASP4, CASP5, CASP8, CASR, CTSB, CYBA, CYBB, CYLD, DHX33, DNM1L, FADD, GBP1, GBP2, GBP3, GBP4, GBP5, GBP7, GPRC6A, GSDMD, HSP90AA1, HSP90AB1, IFI16, IL18, IL1B, ITPR1, ITPR2, ITPR3, MAVS, MCU, MEFV, MFN1, MFN2, MLKL, NAIP, NAMPT, NEK7, NLRC4, NLRP1, NLRP12, NLRP3, NLRP6, NLRP7, NOD2, NOX1, NOX3, OAS1, OAS2, OAS3, P2RX7, PANX1, PGAM5, PLCB1, PLCB2, PLCB3, PLCB4, PRKCD, PSTPIP1, PYCARD, PYDC1, PYDC2, RHOA, RIPK1, RIPK3, RNASEL, SUGT1, TNF, TNFRSF1A, TP53BP1, TRADD, TRAF2, TRAF5, TRPM2, TRPM7, TRPV2, TXN, TXN2, TXNIP, VDAC1, VDAC2, VDAC3
Column: 41598_2018_24379_MOESM5_ESM.xlsx-type3-Unnamed_2
Caption: 1 PCD, autophagy (type 2 PCD), and programmed necrosis (type 3 PCD) (Supplementary Data **S4**)  Supplementary Data S4

Paper: PMC5902616
